Gene lists read by software from the paper's tables and supplementary files (Rummagene). Names were converted to human gene symbols, whatever the organism studied; row order is not kept.

Genes (10): PTPN1 PCGF5 CRYBA4 EHBP1 DNER DAAM1 DNASE1 WNT4 BCAS3 CACNA1C
Column: 41598_2022_Article_13589.nxml--Nearest_gene_s
Caption: ‘deserts of introgression’27,28, and regions under putative positive selection29, and mapped the HF variants from**1**  Big40 Brain volume GWAS46 top hits with high predicted gene expression in ExPecto (\documentclass[12pt]{minimal} \usepackage{amsmath} \usepackage{wasysym} \usepackage{amsfonts} \usepackage{amssymb} \usepackage{amsbsy} \usepackage{mathrsfs} \usepackage{upgreek} \setlength{\oddsidemargin}{-69pt} \begin{document}$$log>0.01$$\end{document}log>0.01, RPKM), along with dating as provided by GEVAPTPN1DAAM1WNT4EHBP1CACNA1CPCGF5BCAS3CRYBA4DNERDNASE1

Paper: PMC9200848
